Paper: PMC4302218
Gene lists read by software from the paper's tables and supplementary files (Rummagene). Names were converted to human gene symbols, whatever the organism studied; row order is not kept.

Column: main.pdf-2-Gene
Genes (6): COL4A1, COL4A2, COL4A3, COL4A4, COL4A5, COL4A6
